Paper: PMC5964154
Source: Rummagene, which extracts columns of genes from supplementary tables. Genes are given as human symbols even where the study used another organism, and not in the table's order.

Column: 41598_2018_26306_MOESM2_ESM.xlsx-S1-Unnamed_1
Caption: indicating that (S)-reticuline and (S)-reticuline derivatives showed biological activities (Fig. 3a and Supplementary Table **S5**)  Supplementary Table S5
Genes (36): MMP3, IL1A, CCL3, CD40, FGF2, CXCL10, CCT4, PLAU, SELE, PLAT, THBD, IL6, KDR, SERPINE1, ICAM1, CXCL11, CD38, THY1, VCAM1, CD69, CSF1, CXCL8, CD74, CCL26, LDLR, PLAUR, F3, CCL2, MMP9, MMP1, CXCL9, TIMP1, TIMP2, DCN, EGFR, SELP
